Paper: PMC6894197
Source: Rummagene, which extracts columns of genes from supplementary tables. Genes are given as human symbols even where the study used another organism, and not in the table's order.

Column: 13148_2019_756_MOESM1_ESM.xlsx-Table_S6-Unnamed_1; 13148_2019_756_MOESM1_ESM.xlsx-Table_S7-Unnamed_1
Caption: All chorionic villi cells were obtained in the first trimester of pregnancy (**1**)  Additional file 1: Table S1. Clinical characteristics. Table S2. MC-seq performance of each sample. Table S3. CpG sites of each sample covered by MC-seq. Table S4. Methylation levels of DMCs in the functional genomic regions. Table S5. Methylation levels of DMCs in the fetal normal and DS brain. Table S6. Genes with DMRs. Table S7. Functional region and chromosomal location of genes with DMRs. Table S8. Primer sequences and PCR condition for methylation specific quantitative real-time PCR
Genes (62): AXIN2, B4GALNT4, BEST1, BRSK2, BTBD17, C14orf180, C1QL4, C2CD4C, CACNA1H, CASZ1, CPT1B, CRMP1, DPP6, DPYS, DUOX2, EFEMP2, FAM217B, FOXD2, GDF1, GPT, GRIN3B, HLA-DOA, HSD11B1L, KIF26B, KIF7, LEFTY1, LRRK1, MAPK8IP2, MMP21, MNX1, MXRA8, MYO15A, NAGS, NAPRT, NFIX, OXCT1, PURA, RAET1L, RGS22, RTN1, SHANK1, SHROOM1, SLC15A3, SOX9, SPATC1L, STMN3, SUMO3, TACC2, TBX1, TECTA, THBD, TLX1, TPGS1, TSPAN4, VIPR2, WDR97, WNT3A, YJEFN3, ZFTA, ZNF354A, ZNF497, ZNF837

Column: 13148_2019_756_MOESM1_ESM.xlsx-Table_S8-Table_S8_Primer_sequences_and_PCR_condition_for_methylation_specific_quantitative_real-time_PCR; 13148_2019_Article_756.nxml--Target_gene
Genes (6): CASZ1, CPT1B, SHROOM1, WDR97, ZFTA, ZNF837
